Source: Rummagene, which extracts columns of genes from supplementary tables. Genes are given as human symbols even where the study used another organism, and not in the table's order.

Genes (9): NF2, TP53, FAP, MSH2, MSH6, BRCA1, NF1, BRCA2, MLH1
Column: 2045-3329-2-17.nxml--Disease
Caption: The presence of MPNST among the study populations is shown in Table **2**  Incidence of MPNST in 12 tumour prone genetic conditionsNF1SchwannomatosisNF2BRCA1BRCA2TP53FAPMSH2MLH1MSH6vHLGorlin syndrome

Paper: PMC3499223
